Paper: PMC5655215
Source: Rummagene, which extracts columns of genes from supplementary tables. Genes are given as human symbols even where the study used another organism, and not in the table's order.

Column: oncotarget-08-80492-s002.docx-0-Gene_chr_locus
Caption: 87 SNPs were significantly (P < 1.21 × 10−6) associated with type 2 DM (**Supplementary Table 1**)
Genes (53): RSL24D1, KNDC1, ODAD1, SYNM, SCAMP4, TNC, PLEC, SNTB1, CAVIN3, ADAD2, YBEY, ZNF43, LGR5, CFAP298, RUFY1, B3GNT6, TNXB, PDCL2, CYP4F12, OR4F6, CADM1, LAMB3, HIVEP1, CECR2, CSPG4, IFITM5, DUS2, ALKBH1, LGALS14, SLC35F3, OR8H3, CAT, PRCP, FGD3, PPP1R9B, GDPD3, OAS3, PCDHAC1, NLRC3, MYLIP, MGAT3, NOTCH1, ANKRD26, MUC17, PTCHD3, KRR1, AK8, SIGLEC1, TNFRSF4, CCDC166, DNAJB2, ZKSCAN3, KARS1
